Paper: PMC8698566
Source: Rummagene, which extracts columns of genes from supplementary tables. Genes are given as human symbols even where the study used another organism, and not in the table's order.

Column: biomedicines-09-01877.nxml--Protein_C
Caption: upstream transcriptional regulators to downstream transcriptional regulators that interact with the final target proteins (**Table 1**)  List of proteins and molecular types involved in androgen responsive signaling cascades of VCaP cells that extend from upstream signal mediators (cluster C) to late stimulators (cluster D) interacting with downstream transcriptional regulators (cluster E)AFF4ASH2LEP300HDAC1HSF1RB1RELASIN3ASIN3BSTAT3TCEA1TCERG1TP53Enzyme
Genes (20): AR, CDK9, G3BP1, GTPBP4, H2AX, HDAC3, ING1, ITCH, KPNB1, MBD3, NFKB1, PML, PMS2, POLD1, PRKCD, RBBP5, RFC5, SMAD2, STAT1, UBE2N

Column: biomedicines-09-01877.nxml--Protein_D
Genes (13): HNRNPA1, KMT2B, KPNA4, MTA1, MTA2, NPM1, PARP1, PCNA, POLR2A, RBBP7, SMARCA4, SP1, TRAF2

Column: biomedicines-09-01877.nxml--Protein_E
Genes (13): AFF4, ASH2L, EP300, HDAC1, HSF1, RB1, RELA, SIN3A, SIN3B, STAT3, TCEA1, TCERG1, TP53
